Paper: PMC9549129
Gene lists read by software from the paper's tables and supplementary files (Rummagene). Names were converted to human gene symbols, whatever the organism studied; row order is not kept.

Column: v1.xml-Table_4-Gene_symbol
Genes (5): CA1 FBXO9 SNCA STRADB TYW2
